Source: Rummagene, which extracts columns of genes from supplementary tables. Genes are given as human symbols even where the study used another organism, and not in the table's order.

Genes (5): BAX, BCL2, GAPDH, MAP1LC3B, VEGFA
Column: OMCL2019-7824684.nxml--Gene
Caption: real-time detection were performed using iQ5 Real-time Quantitative PCR (Bio-Rad, USA). As shown in **Table 1**  Primers sequences, size of the amplification product, and NCBI reference sequenceGAPDHRev:VEGFBcl-2BAXLC3BCaspase 3mTORBeclin-1

Paper: PMC6431361
